Source: Rummagene, which extracts columns of genes from supplementary tables. Genes are given as human symbols even where the study used another organism, and not in the table's order.

Genes (23): CXCL8 IFNAR2 IFNG IFNGR2 IL10 IL12A IL12B IL13 IL15 IL15RA IL1A IL1B IL1RN IL2 IL4 IL4R IL6 IL6R IL7R LTA TNF TNFRSF10A TNFRSF1A
Column: v1.xml-Table_1-Cytokine

Paper: PMC2742911
